Paper: PMC11312670
Source: Rummagene, which extracts columns of genes from supplementary tables. Genes are given as human symbols even where the study used another organism, and not in the table's order.

Column: nihpp-2024.07.29.24311195v1.nxml-TABLE_1-Gene
Genes (31): TMPO CACNB2 TNNC1 TCAP MYOZ2 RBM20 MYH6 RYR2 MYOM1 ACTN2 TTN PDLIM3 DSP PRKAG2 KCNQ1 KLF10 CALR3 MYPN MYLK2 CSRP3 NEXN TNNC2 CASQ2 FHOD3 CACNA1C JPH2 RPS6KB1 VCL ANKRD1 KLHL24 OBSCN

Column: nihpp-2024.07.29.24311195v1.nxml-TABLE_2-Gene
Genes (28): MYL3 ACTN2 MYL2 PLN PTPN11 LAMP2 RIT1 GLA TNNI3 MYH7 TRIM63 TTR CACNA1C ALPK3 MYBPC3 FHL1 KLHL24 JPH2 RAF1 DES ACTC1 FLNC TPM1 TNNC1 PRKAG2 CSRP3 FHOD3 TNNT2
